Gene lists read by software from the paper's tables and supplementary files (Rummagene). Names were converted to human gene symbols, whatever the organism studied; row order is not kept.

Genes (17): PARP1, PARP10, PARP11, PARP12, PARP14, PARP15, PARP16, PARP2, PARP3, PARP4, PARP6, PARP8, PARP9, TIPARP, TNKS, TNKS2, ZC3HAV1
Column: main.nxml--Name; main.nxml--HUGO_name
Caption: and catalysis; whereas the diphtheria toxin like ADP-ribosyl transferases (ARTD), including the PARPs (see **Table 1**)  Nomenclature of PARP-family ADP-ribosyl transferasesPARP1PARP2PARP3PARP4TNKSTNKS2PARP15PARP14PARP9PARP10PARP11PARP12PARP13TIPARPPARP16PARP8PARP6

Paper: PMC3726583
